Paper: PMC6699711
Gene lists read by software from the paper's tables and supplementary files (Rummagene). Names were converted to human gene symbols, whatever the organism studied; row order is not kept.

Column: pone.0221024.s002.xlsx-S1_Table-Unnamed_6
Caption: 338 proteins were identified from the three samples after immunodepletion, LC-MS/MS and database searching (**S1 Table**)  All of total identified proteins in discovery phase using MaxQuant software searching.(XLSX)  Click here for additional data file
Genes (302): A1BG, ACP3, ACVR1B, AFM, AGA, AGRN, AGT, AHSG, ALDOB, AMBP, AMY1A, AMY2A, ANGPTL2, ANPEP, APOA1, APOD, APOH, APOM, APP, AQP2, ARSA, ASAH1, ATRN, AXL, AZGP1, B2M, BGN, BTD, C1RL, C3, C4A, C4B, C7, C9, CA1, CADM1, CADM4, CCN5, CD14, CD163, CD177, CD248, CD27, CD276, CD300A, CD300E, CD300LG, CD320, CD44, CD55, CD58, CD59, CD7, CD84, CDC5L, CDH1, CDH11, CDH13, CDH2, CDHR2, CEACAM6, CEACAM8, CEL, CFB, CFI, CLU, CNTFR, COCH, COL12A1, COL15A1, COL6A1, COL6A3, COLEC12, CP, CPM, CPN2, CPQ, CRISP3, CSF1, CST3, CST6, CSTA, CSTB, CTBS, CTSA, CTSB, CTSC, CTSD, CTSH, CTSL, CTSS, CTSZ, CUBN, DNASE1, DPEP1, DPP4, DPT, DSC2, EFEMP1, EFNB1, EGF, ENDOD1, ENPEP, EPDR1, ESAM, F2, FABP1, FABP5, FABP6, FAM3C, FBLN1, FBLN2, FBN1, FBXO10, FGA, FGFR2, FLNA, FN1, FOLR1, FTL, FZD4, GAA, GC, GGH, GLA, GLB1, GM2A, GNS, GOLM1, GPRC5C, GPRIN1, GPX3, GRN, GUCA2A, GUSB, HAVCR2, HEG1, HEXA, HEXB, HGFAC, HMCN1, HP, HPX, HRG, HSPG2, HUWE1, ICAM2, ICOSLG, IFI30, IFNAR2, IGFBP3, IGFBP6, IGFBP7, IGFLR1, IGL, IGLL1, IGSF8, IL18BP, ITIH4, JCHAIN, KLK1, KLK3, KMT2E, KNG1, LAIR1, LAMP1, LAMP2, LCN1, LCN2, LDHB, LDLR, LEAP2, LGALS3BP, LMAN2, LPA, LRG1, LRP2, LTBP1, LTF, LUM, LY6D, LYVE1, LYZ, MADCAM1, MAN2B2, MASP2, MGAM, MMEL1, MMRN1, MMRN2, MSLN, MUC1, MYDGF, NAGA, NAGLU, NAPSA, NBL1, NECTIN2, NEGR1, NGFR, NHLRC3, NID1, NPC2, ORM1, ORM2, OSCAR, PAPPA2, PCOLCE, PDCD1LG2, PEBP1, PECAM1, PGLYRP1, PGLYRP2, PI16, PIBF1, PIGR, PIK3IP1, PIP, PLAUR, PLBD2, PLG, PRF1, PRG2, PRG4, PRNP, PROCR, PROZ, PRSS8, PSAP, PSCA, PSTK, PTGDS, PTMA, PTPRG, PVR, QPCT, QPRT, QSOX1, RBP4, REG1A, RETN, RNASE1, RNASE2, RNASET2, ROBO4, RYR2, S100A8, S100A9, SARM1, SCGB1A1, SCUBE2, SDC1, SDC4, SDCBP, SECTM1, SELENBP1, SERPINA1, SERPINA3, SERPINA5, SERPINA6, SERPINA7, SERPINB1, SERPINC1, SERPING1, SGSH, SH3BGRL3, SIAE, SIRPB1, SLURP1, SOD1, SOD3, SPARCL1, SPINT2, SPP1, SYNPO2, TBC1D2, TF, TFF2, TFF3, THBS1, THY1, TMEM198, TMEM26, TNFRSF14, TNFRSF1A, TNFRSF1B, TPP1, TSPAN1, TTR, TUT4, TWSG1, TXN, UMOD, VASN, VCAM1, VMO1, VTN, WFDC2, WHAMM, WNK1, YIPF3, ZG16B

Column: pone.0221024.s003.xlsx-Sheet1-Unnamed_3
Caption: 1.5-fold or more change of intensity between normal and PDF, or normal and CCA (**S2 Table**)  The urinary candidates list from the discovery phase following criteria selection for MRM-MS experiment.(XLSX)  Click here for additional data file
Genes (68): ACSS3, AFM, ALDOB, ANPEP, ARSA, ASAH1, AZGP1, BMP2K, BTD, CA1, CADM1, CD163, CD44, CD55, CDH1, CDH13, CDH2, CDHR2, CEACAM8, CSF1, CST3, CTSB, CTSD, CUBN, DPP4, DPT, ENDOD1, FGFR2, FLNA, FOXL1, GGH, GNS, GRN, HAVCR2, HEXA, HEXB, IFNAR2, LAMP1, LAMP2, LDHB, LGALS3BP, LOXHD1, LRG1, MASP2, MCTP1, NECTIN2, NGFR, ORM1, ORM2, PRG2, QSOX1, REG1A, RETN, RNASE1, RPL11, SDC4, SERPINA3, SERPINA6, SERPINA7, SIAE, TSPAN1, TTR, VCAM1, VMO1, WNK1, YWHAZ, ZNF831, ZSCAN2
